Paper: PMC8692905 (part 5 of 5)
Source: Rummagene, which extracts columns of genes from supplementary tables. Genes are given as human symbols even where the study used another organism, and not in the table's order.

Column: thnov12p0910s11.xlsx-T_var-Supplementary_Data_Table_10_Variable_genes_within_clusters
Caption: Supplementary table 10  Click here for additional data file
Genes (1591): ISG20L2 MEDAG LSM14A HDLBP BTG1 PFN1 EXOC3 RPL23A PSMD2 G3BP1 SLC35E3 PTP4A2 GPATCH2 IER5 POLR2G NOTCH3 RALBP1 TMEM123 HLTF PPP1R10 CFAP97 NARS1 AGFG1 ZNF44 IFNAR1 UGCG SSR3 ELMO2 YPEL5 PIK3C2A IFNGR1 KANK1 PFKFB3 TMEM165 PSMC3 CNOT6L RABGAP1 EPB41 CRYAB KMO RBBP4 DCUN1D1 CFL1 ANKRD44 DRG1 INTS6 C5AR1 SOD2 PYCARD LMBR1L TOP1 SYNPO AP2M1 SYNJ2 LRPPRC ANKRD36 GPR65 NSA2 NSMCE3 UCP2 S100A4 HLA-C JAK3 PNRC2 CCR7 EIF4EBP2 SRP68 GCN1 ZBTB21 NDUFAF3 MKKS TPRKB LRP1 FILIP1L S100A11 SASH1 ZNF7 SFXN3 R3HCC1L YBX1 PDIA3 TBCA CACUL1 KDM7A SLIT3 ELF2 EIF4E2 PRPF39 RASSF5 LAT2 UROD CPEB4 PTBP1 ORAI1 TLN1 MSL2 HCFC1 FKBP5 SPARC NOP10 CUTA TRAM1 PTPN7 VPS13D ZSWIM6 IFITM1 CCT6A ZNFX1 GNB1 NFKBIA LAMP1 HYCC2 TMEM59 IL21R MAP1A TNFAIP3 TRAF1 MRPL41 BCLAF1 ARL8B CDH13 CCL4L2 ECM2 DIDO1 ABLIM1 GABARAPL1 CFLAR PRR5L PHF3 PPIP5K2 ACTC1 ZNF394 PRMT9 MTCH1 TGS1 DAB2 CMPK1 ZFR CCL4 NUDT4 S100A6 RNF114 TNFSF10 PACSIN2 BTG2 SMIM26 RHEB INSIG1 ELOC FMR1 PDCD4 ARPC3 MBOAT7 MMP9 ZFC3H1 TBC1D5 AKAP12 SP100 SPRY1 SNX3 LAP3 HSP90AB1 CREG1 H4C3 MLLT3 IDI1 SF3A3 GATAD2B UPP1 VMO1 HIVEP2 MED13 BLOC1S2 HMOX2 ARHGAP5 TP53BP2 NES ARLN UBE2H ATP5MC3 MAP2K3 C1orf162 TLK2 HTRA1 SMC1A ZBTB4 ANTXR1 RAB11A TNKS2 EDIL3 HSPA6 PRKX CHORDC1 STAT5B TPP2 BBX SLA SUPT20H MAP1LC3B CD83 JAG1 CFH ZFAND2B SPOP ATXN1 GOLM2 MCF2L PHLDA2 EIF4EBP1 DNTTIP2 REX1BD PPP2R5A RNMT ATP11B HSPA1A CPE TNFAIP2 PLAT COPB1 MBNL1 BRI3 GCLM SEC62 TOMM5 LGALS3 EIF1 HBA1 SERPINE2 DARS1 ATP5MK CIAO2A DLC1 MIGA1 PNO1 FN1 PRSS23 FUBP3 KIDINS220 NCOA2 RPL36A SLC25A44 ASPH HSPA8 TTN EZR CCL3 PSMB1 UBE2G2 RBM25 ANGPT1 PARP8 SPCS2 PCMT1 ANAPC11 DST AK2 CAST IL17RA TMX1 DYNLL2 TSC22D3 FGFR1OP2 POLR2I COX7B JPT1 PISD SLC38A2 CAVIN1 GNL2 CARS1 GTF2A2 RANBP1 NUFIP2 UBE2A ZNF638 GALNT10 RRP15 DR1 KLRD1 PPHLN1 ANKRD40 TMED10 SEMA3B AP3S1 PRPF38A COX8A HGSNAT OGFRL1 PCOLCE TM2D3 MYL2 SF1 CSNK2B IL4R PSME3IP1 TXNDC17 TRIM25 BCCIP LAMTOR4 SELPLG PICALM FCER1G SEC31A THBS2 TCEAL9 CKAP4 CHMP5 GRN NCBP2AS2 LBH PGRMC2 BCAP29 TSTD1 ZBTB43 SCP2 APEX1 UBA2 BOD1L1 RAD23A DCAF7 EPM2AIP1 COL3A1 PPP1R2 CDC42 EIF4B HSP90B1 BRD7 IRAK1 CSTB RALA TUBB6 ATG5 HLA-DPA1 RABEP1 RASGEF1B NDUFB10 CD47 RPN1 RALGAPB UBB TTC19 AGO2 DUSP2 NAV1 DDIT3 USE1 WDR33 USP48 TMEM181 SMAP2 SFT2D1 BCL2A1 TAX1BP1 TMED5 RICTOR CHD1 INPP4A CHCHD7 MS4A6A UBA3 MAN1A1 HAT1 HAUS3 PSAP SELENOM DNAJB11 TMEM219 MACROH2A1 LPP NEU1 AXL TAOK1 DNAJB1 PLIN2 CD59 MOB4 RPS7 RAD50 SAMHD1 FAM177B RPL21 VPS13A DCTN4 STRAP RTF1 VCPIP1 UBR2 AQP9 DNMT1 LARP4 HSPB1 TNIP1 PLEK MAP3K13 CD48 RPL7 KDELR2 PCIF1 SURF4 TUT7 SNRPA1 TRABD2A GIMAP7 RELA ATP5F1E WAPL MAP2K2 COL1A1 NFATC2IP FUBP1 KIF20B ATP5PO LSM5 OXR1 SERP1 CXCL1 ARAP2 SELENOF RNH1 NDUFB7 KLRC1 MICOS13 CD52 AIF1 STAT5A SUPT4H1 SSH2 SMAD7 TNFRSF1B THBD PRDX3 HSPH1 SLC25A37 TPT1 FBLN2 PRPF3 MYL7 RBM10 H1-4 TSSC4 CORO1A DDX27 FNBP4 YWHAZ KRR1 YTHDF2 MKNK2 NFKBIZ CCDC167 YTHDC1 HSPA1B SDCBP MROH1 MDH2 ALCAM CCL2 STING1 STAT3 SEPTIN11 DNAJC7 FAM177A1 RAB10 UBL3 CCNK PSMB7 GPATCH2L LMNA NGLY1 GM2A SEPTIN6 BTN3A2 SH3GLB1 SIGIRR DIAPH1 POLK ZC3HAV1 GATAD2A SNAPIN CLEC2B ERRFI1 SRPK1 PRG4 OGA CD69 CRIM1 HBD AMD1 USP47 MT1E RHOT2 SEC61G LRRFIP2 NAA25 HNRNPA2B1 APMAP MRPL22 MRPL42 VOPP1 PSMB5 CCDC50 STAT1 RSRC2 NDUFB3 GZMB SAT1 RPL13A HBB RPSA PHC3 COA3 MRPL52 APOD TRAPPC12 PSME2 CMTM7 RHOG VPS35 TNPO2 ABCG1 RPL6 MKLN1 SFPQ TCEAL4 PITHD1 USP9Y GADD45A AKAP11 GDI2 UBXN1 AKAP8 CCDC59 TSPO NCOA1 PSMD11 NUDT16L1 ATOX1 COTL1 IRF2BP2 TNFRSF9 BNIP3L CD46 MT1F TMEM43 PCSK7 COPS8 CCNT1 RABGGTB UBE2V2 SNRNP40 HERPUD1 IVNS1ABP RGS5 ROMO1 ARL5A MAP3K2 RER1 NDUFB11 OASL TMOD3 MRPL18 SIVA1 ZCCHC2 MIEN1 ARL4C MRPL16 CISD3 UQCR10 ACADVL TXNIP COL16A1 SCAPER CFD MTIF3 OAZ2 BGN APOBEC3G NUCKS1 SLC20A1 HSPD1 ASPN SYTL2 PNISR COX6C GALNT1 TXN RIF1 RNF168 CD74 HIPK3 COPS5 NRBP1 ADAM8 LIPA CXCL2 SERPINF1 SLFN12L ATXN3 SDHD RESF1 GOSR1 CCDC174 C6orf62 RGS2 SH3KBP1 RAB9A PTBP3 ASXL2 ARHGAP15 PEAK1 CHIC2 RPS6KB1 ELL2 HERC4 SEC61B S100A9 MCL1 PTPN11 PRPF4 COMMD1 DAXX AUTS2 COL1A2 PGLS BRWD1 REST PPP2CA MOCS2 MZT2A ZNF217 NOP56 COX14 NDRG2 APBB1IP SZRD1 PDIA6 CSF1R GTF3C6 SPTBN1 CCND2 CXCL3 DCXR VPS26A NISCH KLRB1 SPARCL1 SLC30A1 ZNF557 NOL4L ITGA6 ITSN2 CD99 GRWD1 EIF6 MRTO4 MANF MRPL36 FASLG HIF1A PRDM1 TNFAIP8 ENO1 SUB1 PTTG1IP FAM168B HEXA SELENOH SEC13 GALM ALDOA C1QB NPIPB5 DDX46 SMC4 MDFIC RBBP6 B2M GOLGA7 HNRNPC CDC37L1 NPPA TAF7 CSNK2A2 TIMP1 ITM2A GRK5 SF3A1 ZNF148 GOLGA8A RAI14 RALGAPA2 NIFK SLC25A3 LMO4 SMC3 PCF11 ACBD6 TACC1 PRDX5 PDE4D PTP4A1 FGD3 CEP57 MBTPS1 TENT5C G0S2 SUGP2 NGDN MAST2 AKIRIN1 CHST12 PPP1CC CDC42BPA PRKRA ATP5MJ NOP53 SYNCRIP PPP3CA OAZ1 ARL6IP5 SOAT1 HADHA B3GNT2 SMU1 PITPNC1 SRPRA TRMT6 SMIM15 ANP32A FBXO21 TMEM14A RAB31 SLFN5 H3-5 IER3IP1 GZMH CBX5 TBC1D2B EPB41L3 NSD3 PPP1R14B STK40 MYL12A MXD4 IQGAP2 MORF4L1 HSBP1 CWC22 VPS13C PDPK1 GIMAP4 BTF3L4 NDUFC2 RSF1 MAP4K4 RPS2 TMEM208 DERL2 VWF PA2G4 CELF2 CAPN7 SCD AKNA ANKRD13C NAA35 ARFGAP3 MTLN CFAP20 CNOT2 SPOCK2 HNRNPU TMEM248 NDUFA12 PCBD1 FAS ASAH1 CTNNB1 THBS1 PCGF5 ELK3 WSB1 GMFG IL6ST NDUFB1 RPF1 DEDD2 CPNE1 ESCO1 MRPS34 TUSC2 CREM MYH11 TFRC ATP5F1A CYFIP2 ZFP36 LCP1 ADAM19 RC3H2 RB1 SYS1 GNAQ IGFBP6 PPP4R3A SAMSN1 PHLDA1 LST1 SIRT2 ITPR2 OSBPL2 COX7A1 HMOX1 MAN1A2 CD63 KIF1B TMSB10 NACA IK SLU7 GTF2F1 PITPNB LRPAP1 MDH1 PRPF38B SF3B6 GCC2 KMT5B WDR83OS CCNL1 SHISA5 DHX36 RP9 UBN1 EVL PNKD TAPBP GIGYF2 EMC4 FNIP1 ATF2 PTPN22 MCM7 ATP1B3 CCDC69 PTTG1 CCL18 MAPKAPK2 NAMPT LSG1 IFRD1 CENATAC NOL8 ATP2A3 POSTN HSPA4 PCBP2 RPL35A PSMB9 AHNAK OCIAD2 RAB6A WWTR1 ANKRD13D SYNGR2 DIP2A ATRX MAP1B CTSD FYRD1 NDUFA10 CSRNP1 LIMA1 N4BP1 LYRM2 RPL10A RAP2C PSENEN DIMT1 ITPR1 MARCKSL1 ZNF207 H2AC19 LUM NDUFA5 PHF12 GPR183 OGN TIMM17A CDC50A NONO ZNF721 G3BP2 ZC3H4 PRNP TIMM21 SMURF2 NIPSNAP2 KCMF1 DICER1 AKR1B1 CTSZ SCAMP2 ADD3 ATF7IP CNIH1 PPP1R15A PSMA3 ATP2A2 REXO2 ITGAL FAR1 ASCC3 SCOC TUBB2B PLAU UBE2Z MAF HLA-DRB5 ZNF335 ZMAT2 HMG20A CCRL2 ARHGAP9 KIAA1586 LUC7L SETX CLTC LFNG RPLP0 BAZ1A FAU BATF NDEL1 FKBP3 FNDC3A DNAJB6 ATP5IF1 MRPL1 MTF2 SMARCC2 LZIC RALGDS NINJ1 APOL3 SNX4 ISCU GLOD4 TXNRD1 PLXND1 RBM26 CNOT8 RPL36AL IFI27 SAR1A CMC2 ZFX GNG12 ATP13A3 NCOA4 PIK3IP1 RASSF2 DKK3 SAMD3 SAFB2 ZNF652 MYLK POLR1D RCSD1 HSPE1 MYH6 DUSP4 LARP4B RAC2 ZRANB2 GSN NFAT5 BDP1 CLU TOB1 BASP1 DIS3 DKC1 AKAP13 HNRNPA3 HNRNPD SNAP23 M6PR GPX4 ITGAE RBM48 CLN8 TSPAN14 JMY TYK2 SNX18 SUMO1 PGK1 PSMC4 CCN1 H2AZ1 PEX26 SUMO3 FOXO1 CXCR3 ELMO1 RNASE1 RPS28 TNFSF14 COXFA4L3 TMF1 PSMG2 ITM2B LGI4 FOS EEF2 APOC1 ATP2B4 ADD1 DHX40 SFXN2 CPVL UBA6 MED4 CTSC EVI2B CYTIP SLC11A1 NTRK3 MCFD2 UPF2 COA1 EGLN1 RARRES2 ISG20 SPP1 MRPL51 UBE2D1 MMADHC CNOT4 TCF25 SMCHD1 PDHA1 CAMK4 SEMA3C GPX1 EPRS1 PMPCA DPM3 BCL6 CTSL APOL6 DUSP1 PMEPA1 IST1 SBNO1 SRSF7 CRIP2 RNF113A TMEM70 APOE AP1G1 SUPT16H LARP1 RTRAF CDC42EP3 CASP1 NOPCHAP1 FUNDC2 CDCA4 PDE4DIP CD84 LAPTM5 XRN1 RBBP8 PLEKHA2 SON CAP1 HMGB1 PAPOLA TET2 NEK7 TXNDC9 METAP1 QKI RIOK1 DNPH1 CXXC5 CMC1 MED19 RBM6 SMAD4 LUC7L3 SERPINE1 PPP1R18 FLI1 ISCA1 C9orf72 UTP23 RWDD1 ITGA11 UBE4A PABPC4 OMD PPIL4 MLH1 UHMK1 BRK1 IP6K2 RHOA ABI1 DDHD1 ARID1A IL6R MAT2B WDR43 LGALS1 ZNF644 PLP2 RGCC CNPY3 MGA HLA-F CSPP1 SPOUT1 FIS1 AKR1A1 F2R NAA38 TENT4B NDUFA3 YIPF4 MBP PRPF8 SPON2 SKAP2 EIF1AY ZC3H15 NCOA3 USP12 DERL1 UBE2B FSTL1 CCZ1 MIDN UQCRQ DSTYK RPL3 LMOD1 WTAP RCOR3 GAPDH SOX4 PDCD10 CACYBP FRYL TXNL4A VSIG4 UBE2J1 EIF5A API5 CGGBP1 TRIM22 CHMP2A SPCS3 RPS25 GOLGA3 APPL1 HIPK1 PWP1 DDX3Y BCAS3 MT2A MAFG HMCES COMMD5 ARMC8 RO60 ERBIN KIF7 MRPS5 PFDN5 BLOC1S6 CCNI BCL11B MRPS21 PDE3B PRKACB HLA-DRA FCGR2A TDG FGL2 CD163 POM121C DDX52 COMMD6 SLTM ADH5 RAD1 GAS7 EIF3F ADGRE5 MRPS18B TNF ACTB CRBN SWAP70 ZFHX3 TRABD ACADM MPZL3 FOSL2 FBXO3 HERPUD2 NR4A3 ANXA11 TCP1 ZNF704 LARP7 DNAJC21 GPNMB MT1X COQ10B UXT SRSF3 AHSA1 AURKAIP1 MGST3 SLC25A5 BID NPM1 STAG2 AREG N4BP2L2 MRPL20 SRSF4 ST8SIA4 ARL1 ZC3H13 IPO7 PARP14 PRELP DNAJC8 STMN1 ABT1 TUBB2A SRP14 NUP50 HLA-DRB1 MSI2 ALG13 MGP CDK13 DDB1 SURF6 PI4K2A CYTH1 CHMP1B CLN6 AQP1 PTX3 ERICH1 EWSR1 STX3 DBNL FYTTD1 SUGT1 MPC2 EIF1AD PAWR SP3 THRAP3 CAPG FYN DDX1 SARAF PFDN2 PRKCH CALM1 PPP2R2A UBE2Q1 CCL20 UFM1 CMAS PSMB8 LSM10 PPA1 CERK TPM4 RAB1A TSLIG1 LYST CORO1C LIN7C PPCS USP38 PRKDC C1orf174 IKZF3 PPIG IFITM3 ATL3 SRRM2 NPAT STAU1 ABRACL GTPBP1 SRSF6 ZCRB1 TMED9 TYW3 DYNLT1 DAP3 PHF20L1 HNRNPK KLF3 TMX3 MYBL1 ZC3H11A RSRP1 RNF125 IGFBP7 COPB2 EREG UACA SOCS4 CD28 MEAF6 ITPA C1QA HIGD1A LRBA VEGFA DPH3 RIC8A SAA1 HSP90AA1 SSB EMG1 MIMS2 HLA-DQB1 DCAF5 TRIM26 ZNF430 TMEM147 MAN2A1 CD3G JADE1 RORA MSN FIBP NOP58 RPL41 CARD19 AFTPH TRAPPC4 NABP1 FHIP2A GGA2 LLPH JMJD6 PLPP3 RPS27 RAN MT1G BAZ1B CHD2 RPS26 ABI3BP DDX41 IL7R GAPVD1 INTS1 EHD1 FPR1 DUSP10 WASHC4 ATP5MC1 SPART CXCL5 RPL9 VPS29 CBLB CDK11B IL32 CPSF7 RBCK1 PLAUR PSMB6 MRPS16 PHACTR4 NSMCE1 DGKD RNF19A MARCKS LARS1 TRIM44 STK10 TOR1A MRPL34 XRN2 ATF3 APRT PDCL3 CXCL8 LMBRD1 GTPBP8 USP10 UBE2R2 ANAPC5 ADNP FAM120A CCL3L3 SELENOT GNL3 RTL8A CCDC88B NDUFS7 MDN1 TECR ZNF264 SORBS1 IL1RN EIF3I ATG3 DENND4A PIP4K2A GSTO1 FOSB RAD51C NUDCD3 FRG1 RNF10 CEP350 MSR1 ZCCHC10 SBDS DENND5A CPSF6 NKG7 FCGBP CDK6 DYNLT3 USP25 GPATCH8 HDGF EIF3CL TAF1D TFG WHAMM DUSP6 NIPBL BPTF GEM ADM RPL8 GNS GNG5 OCIAD1 NR3C1 PPP1R15B AATF CD8B CYP20A1 MOB1A HIGD2A ALOX5AP GPBP1L1 RAB7A KIAA1143 PMAIP1 NPC2 NFKB2 IDH1 RBM17 CEBPG SERPINB2 CARD8 S100A8 CUX1 IL1B NDUFA2 CTSB FAM162A NOSIP SHOC2 FAM91A1 MORF4L2 CDK2AP2 PIK3CD NBEAL1 PCNA IL10RA PPM1B C1QC TTC17 DCP2 FBXL3 MPHOSPH10 MED15 PKM GLUL FCGRT ETS1 SPCS1 VMA21 CYP1B1 ANAPC13 H3-3B NFATC2 PGD C1orf35 DDR2 PTGS2 SERTAD2 JOSD1 FAM32A ERN1 HBA2 DNAJB14 FURIN LAMP2 MAEA PTPRJ KBTBD2 RCN2 MAPK1 RILPL2 HIKESHI SERBP1 ARID2 FOXO3 ID4 ADAM10 CYRIB ID3 PPM1G LGMN COL4A1 EMB CTSS BRD10 GPX3 DNM1L ARPC5L LIMS1 CCN2 NDUFS5 TM4SF1 FTL RARS1 NLRP1 FMO2 POP5 ZNF33A UTP11 HLA-DPB1 ANXA5 C6orf89 RTN4 BAP1 ITPKB NXT1 ANP32E CREBZF POLR1H PDS5A HMGB2 TBL1XR1 LTBP1 ZDHHC20 EP400 UBE3A MRPL24 DMAC2L EFR3A KAT6B NFIA PRXL2C GINM1 ATP6V0B EEF1A1 ZBTB2 TAF11 CREBRF ARPC5 PFDN4 VEZF1 RPAP3 BUD23 NFIL3 KCNK6

Column: thnov12p0910s15.xlsx-Sheet1-Supplementary_Data_Table_14_Population_liangds_affecting_biological_processes_of_SMCs_Non-AD
Caption: Supplementary table 14  Click here for additional data file
Genes (148): TIMP2 CD14 BST2 RTN4 CCN2 MMP2 SERPINE2 TIMP1 CCN1 CSF1 HMGB1 PSAP S100A8 F13A1 CXCL8 COL14A1 AREG TIMP3 PTPRC C1QA CCL5 VEGFA LTBP1 SERPINA1 APP LAMC1 VWF VASP ANGPT1 THBS1 PDGFD TGM2 IL1A SEMA6A HBEGF CALR JAM2 SERPING1 BGN SEMA4D CD6 ALCAM MMP9 PROS1 C3 THY1 GSTP1 RARRES2 EREG VCAN NPPA APOD TNF ALOX5AP EFNB2 EDIL3 EFNA1 ADAM9 SEMA3C VCAM1 SLIT2 INHBA ADAM15 NID1 COL4A1 JAG1 LY86 ANGPT2 COL5A1 SERPINE1 B2M ENTPD1 PSEN1 SORBS1 COL3A1 LAMB2 LAMB1 TNC GLG1 COL6A1 MFAP2 CXCL5 CD55 CXCL16 TNFSF10 AGT SPP1 COL6A2 CXCL2 IL1B ICAM1 HAS2 ARF1 CCL3 CD34 COL5A2 IL1RN HSP90AA1 IL6 ADM COL6A3 IL10 GAS6 TFPI IGFBP4 OMD APOE CCL4 PTN CXCL1 FBLN1 FGF2 FBN1 PTGS2 S100A9 PODXL THBS2 PDGFA FBLN2 SLIT3 PLAU COL4A2 CXCL12 CXCL3 CCL2 LGALS9 CCL7 COL8A1 HGF COL1A2 NAMPT FGF7 A2M COL1A1 COL18A1 MFAP5 VEGFB CCL20 LAMA2 FGF1 FN1 COL16A1 LCK SIGLEC1 IL18 ANXA1 DCN PLAT

Column: thnov12p0910s18.xlsx-Sheet1-Supplementary_Data_Table_17_ligands_differentially_expressed_in_FB2_in_AD_non-AD
Caption: Supplementary table 17  Click here for additional data file
Genes (17): SERPINE1 DCN MYOC VIM CD34 APP FBLN1 IGFBP4 COL3A1 TNC THY1 COL5A1 HSP90AA1 ADAM12 CCN2 SEMA3D COL4A3
